Paper: PMC9288281
Source: Rummagene, which extracts columns of genes from supplementary tables. Genes are given as human symbols even where the study used another organism, and not in the table's order.

Column: ECAM2022-1799106.nxml--Name
Caption: plays in treating DKD. The top 10 targets ranked by degree were summarized in **Table 2**  Top 10 targets ranked by degreeNOS3SERPINE1PPARGTNFKDRAGTR1HIF1AMMP9MMP2NOX4
Genes (10): AGTR1, HIF1A, KDR, MMP2, MMP9, NOS3, NOX4, PPARG, SERPINE1, TNF
